Paper: PMC4899755
Source: Rummagene, which extracts columns of genes from supplementary tables. Genes are given as human symbols even where the study used another organism, and not in the table's order.

Column: srep27706-s2.xls-profile_analysis_time_k8_txt-Unnamed_2
Caption: Supplementary Dataset 1
Genes (528): SUN1 DCP1A KIF20A B4GALT6 EXOC8 CEP170 TFB1M MARCKSL1 PTTG1IP IP6K2 NCBP2 KLF10 TACC3 BAG1 MERTK NAPEPLD WBP1L FBXO32 MAP1LC3A OSTM1 PRKX ADCK2 GMIP PTPN12 JUN PACRG VPS13D NIBAN1 MMAB TTC7B BCAT1 TMEM260 NCK2 LIG4 KLHL7 USP9X MYO1F DCBLD1 PI4K2A CROT MAP2K3 ZFAND5 FAM107B ATOSA DLGAP5 MLH1 SRBD1 YPEL5 RAB9B TNFAIP3 VAV3 ARL9 HASPIN RBP5 SLC25A28 NEK3 DUSP5 ZBTB21 ACADS NOS2 TNFRSF1B AGO3 FAIM LIMK1 MYBL1 RESF1 FZD8 FAM110D WBP2 C21orf91 CD40 SHPK FAM20B HMGCS1 PRKDC CYTH3 MIB2 SLC29A3 TTBK2 NRG4 GPATCH3 NRIP1 CENPF RGS2 OARD1 MCM10 CXCR4 DUSP4 BASP1 ARHGAP5 G2E3 SLC9D1 PHYH PPARG SUCO CD72 DPH6 TNFSF10 SIK1 NPC1 DUSP3 EXD2 ASMTL INTS6L MAP3K8 SLC25A43 DUSP1 KPNA1 RGS20 USP28 KSR1 MGAT3 FAM117A MTMR2 FICD GARNL3 OSBPL3 FXYD6 TMEM106B PRELID3B C3orf38 RUBCNL B4GALT3 SLK NFKBIZ FBXO22 SLC38A2 HECW1 RWDD2B BTG2 CC2D1B SMPD3 CR1L FIGNL1 OR10A7 MITF SHQ1 FUT8 PIK3R5 DNAJB11 TMEM131 SFRP2 RNF19A NOM1 NKRF DDX6 PDE4B CSNK1G1 CD200 NT5C3B MKI67 PRNP DISP1 FRMD1 RRAGC STIL ZNF827 CCNF POFUT4 ILRUN PPM1E ARHGEF3 EVI2B SACK1D FOXM1 LGALS1 MTIF3 ZFAND2A DNAJC9 RAD54L COQ8A KXD1 ALG8 CD99L2 RMND5A OSGEPL1 USP47 TM7SF3 TP53INP1 RAP1GAP BRCA2 TADA2A HESX1 GRAP HDAC11 PPP3CB UBE2J1 SCYL3 KIAA0319L WDR33 ID2 CLSTN1 THUMPD2 NDUFV2 ENPP4 SGCE ABHD17C BCL2A1 SLC25A25 CBLB SH3BP2 SLC7A3 INPP5E PSEN1 NCF1 MAT2B USP32 BTG1 TRIM37 PRKD1 PLK3 FAABTP STK17B CCDC69 B3GNT2 GPR174 EXT1 FNBP1L CPT2 OPTN DYRK2 NKAPD1 UBXN2B SPR SELENOP OIT3 CDKN3 EDNRA KIF23 DEF6 SLC48A1 FBXO39 EBNA1BP2 SLA ZFAND1 TMEM74 SESN1 CXCL8 ZFP92 FANCF PHTF2 BIRC2 CCDC32 DCP1B PPP2R3B SNX4 BCL2L1 FAM222B ZNF518A PPARD ODC1 REL G3BP2 JOSD1 ATP1B1 HYCC1 ZER1 SLC35G2 COMMD2 RBM38 DVL1 IGF1R ING1 ACADSB CARS1 TPD52L2 PIK3AP1 SPOP PCMTD2 CHAC1 LFNG SNX10 ADD1 SLC25A29 HIPK3 ZMIZ1 TNFRSF13B EZR DEPDC1 HSPBAP1 MYD88 FBXL20 TIPE1 DYNC2I2 TMEM184B TTF2 PARP11 PRELID3A RNF141 RASGEF1A POLG HDAC3 CDKN1B ASAP2 RMI2 ZBTB8B PELI1 HMOX1 MTNAP1 BRCA1 WNT9A AKTIP SOCS5 BCL9L PAX5 PIK3R6 SH3BGRL CITED4 BAG5 BCL6 MAP3K2 AFAP1L1 RAB9A URB2 SYT11 CLK3 RPL27 PRR5 C5orf34 RNASEL ANLN CPN2 BHLHA15 ACSL4 LRP8 CASP8 PTPN6 HAVCR1 IRAK2 RIN3 CEP97 INTS6 CSTF3 ABCC5 TNKS NUSAP1 POLH ZRANB2 HIPK2 DOT1L ZNF217 PARP16 ELL ZRANB3 RBM24 MMAA LEMD3 NR6A1 PIAS1 ST7L GPBP1 CTSB LSS PRR11 TNFSF13B KLF2 GALNT6 PIK3IP1 METTL16 UVRAG TANK TRAF3 IDS ZDHHC18 GNAI1 OSBPL1A HAGH NCDN ZNF292 TBC1D31 PIK3R1 BMP2K FBH1 CLK2 METTL22 ID3 BUB1B TRIM59 HIVEP2 DUSP11 STARD4 MTO1 STIM2 ID1 KDM4C CCNG2 SLC18A1 CMTM4 NFKB1 AURKA TCP11L1 SGO1 CPSF2 ZMYND8 SDC1 IL10RB GSE1 TNIP1 CREBL2 SLC46A3 TECPR2 FBXL3 LCP1 ARL4A TCEANC HYLS1 PMS1 KDM1A HIVEP1 WDR1 ATL1 P2RY8 TNIP2 URB1 NEUROD6 ABRAXAS1 CYTH4 EHMT1 SLCO4A1 CEP95 ARL6IP1 MRPL51 MTARC2 ITGB1BP1 ATR SERHL2 PRKCB ZBTB38 TOP2B KDM4A NFKBIA IL1RAP RGS9BP MXD4 KIF15 SEC24D LARP4 BCL9 ATP9B RNF111 ESCO1 DUSP10 CYLD TAF8 AMD1 OXCT1 CAMKK2 QTMAN MVK NEDD9 KIF18A KLHL6 KCTD12 EEPD1 ABHD17B PAQR3 SDCCAG8 IFT70A HSPA5 DENND5B TNFRSF1A CSRNP1 NHLRC1 RCBTB1 CCNE2 ZBTB2 GPHRB C1QTNF1 GRIA2 DTX2 PLAT IL16 TIPARP CABIN1 GLT8D1 SINHCAF TSC22D3 HSD17B12 ATXN7 KLHL27 PASK RHOB ELF1 RREB1 NUP98 BHLHE40 NAT2 TAF4 FAM53A PGS1 NAAA EVI2A FBXO34 RASGRP3 EGR1 OSBPL2 MRM1 TPST2 HHEX DHDDS ASB9 CD83 RASSF5 RHNO1 IRAG2 GRB10 PBX3 PRDM2 ASPM PIK3CD KPNA2 GRAMD1B MTRES1 LRCH2 BLNK CTNS PXMP4 LEPROT ALS2 PHF2 MCL1 SPRY2 TOB2 IRF4 ZC3H12D RDH14 RNF103 SOCS3
